Paper: PMC10981674
Gene lists read by software from the paper's tables and supplementary files (Rummagene). Names were converted to human gene symbols, whatever the organism studied; row order is not kept.

Column: 42003_2024_6055_MOESM1_ESM.pdf-26-GATA6; 42003_2024_6055_MOESM6_ESM.pdf-0-GATA6
Genes (48): AHR, AOX1, ASPH, ATAD2, B3GNT7, C6orf52, CCT6B, CLDN11, CLTRN, CYB5D2, CYB5R2, CYP1B1, DLX3, DMKN, DUSP16, EMILIN1, ENPP2, ENPP4, EPS8, FAM43B, FOXF2, GSTZ1, HYAL1, IGFBP3, IL12RB2, ITM2C, LMO2, MGST1, MT1G, MUC1, NMRAL1, OSCP1, PLA2G4A, PLAG1, PSME1, PTRHD1, SCGB2A2, SGCE, SLC19A3, SMIM3, TEX14, TFPI, VAMP8, ZCCHC3, ZMAT3, ZNF185, ZNF260, ZNF680

Column: 42003_2024_6055_MOESM1_ESM.pdf-27-RCL1; 42003_2024_6055_MOESM6_ESM.pdf-1-RCL1
Genes (49): APOL3, BCKDHB, C4BPA, CCND1, CLIP4, CRYL1, DMXL2, EDEM3, ELL2, EMILIN3, FOXQ1, GSTA4, GSTO2, HAS2, HEXA, HIPK2, HOXA7, IBSP, KANK2, LAMA5, LDLR, LGALS8, LGALSL, MB21D2, MMD, MT1F, NRXN3, NSUN7, OARD1, PALLD, PMVK, PPIA, PROK2, PRSS16, PSMB10, PXDC1, PXDN, QDPR, RGS3, SCGB1D2, SERPINA1, SLC66A3, SMKR1, SOWAHC, SULF1, TALDO1, TMEM123, TOX, ZFPM2

Column: 42003_2024_6055_MOESM1_ESM.pdf-29-GPRC5A; 42003_2024_6055_MOESM6_ESM.pdf-3-GPRC5A
Genes (49): ABLIM1, ALKBH3, BID, BTN3A2, CBX6, CDCA7L, CENPM, CRIP2, CSRNP1, DCXR, DPAGT1, EFNB2, ELMO1, FGFBP1, GLRX, HOXB7, JPH1, KCTD4, LAG3, MAOB, MAP4K4, MTMR11, NAPRT, NICOL1, NQO1, NUDT12, PEX13, PLCG2, PTPRM, S100B, SCGB2A1, SERPINI1, SHISA2, SLC16A6, SLC25A45, SLITRK4, SMYD2, SPAG4, STK38L, SUMF1, TAF13, THEMIS2, TM4SF1, TRIM29, TTLL7, UACA, UBLCP1, ZNF365, ZNF420

Column: 42003_2024_6055_MOESM1_ESM.pdf-30-LOC100129550; 42003_2024_6055_MOESM6_ESM.pdf-4-LOC100129550
Genes (47): ABCC1, AHCY, ALAS1, ATP6V1E2, BFSP1, C1GALT1C1, C5, CCNB1IP1, CCPG1, CHST1, CKB, COL9A3, DACT1, DSE, EBF1, GDF15, GGTA1, HSD11B1, IP6K3, KYNU, LNP1, MAMLD1, MAP3K7CL, MMP1, MX1, PHLPP2, POPDC3, PPP2R2B, PRTFDC1, RNF19B, RPTN, SLC2A12, SLC43A3, SOAT1, SPIDR, SPR, SRPRA, SYBU, SYTL2, TDRD6, THNSL2, TMEM17, TXLNB, UST, VWDE, ZBTB41, ZNF124

Column: 42003_2024_6055_MOESM1_ESM.pdf-31-RPN1; 42003_2024_6055_MOESM6_ESM.pdf-5-RPN1
Genes (47): ADTRP, AGA, AGT, ARG2, ATF3, CAB39L, CD1D, CDNF, CDS1, CHCHD1, CLIC2, COL11A2, COL6A2, COL8A2, ENTREP1, EYA4, FNDC4, HACD4, IGFBP1, IRF1, IRX3, IRX5, LIAS, LIFR, LY75, MCM2, MGAT4B, MYOT, NEDD4, PAAF1, PELI1, RORC, SAMD9, SELENBP1, SEMA3E, SERPINB2, SPART, TBC1D4, THAP2, TLR1, TMEM71, TNFAIP6, TSPAN1, TUBA4A, VRK1, YAE1, ZNF135

Column: 42003_2024_6055_MOESM1_ESM.pdf-32-SFRP2; 42003_2024_6055_MOESM6_ESM.pdf-6-SFRP2
Genes (47): ADGRG6, AGAP1, ARHGDIB, BAG2, CASP4, CCDC91, CDKN3, CLCF1, CLEC3A, CNIH3, CNMD, COL9A2, CRISPLD2, DEFB1, DET1, DKK1, FGF1, FRMD4B, GALNT7, GLA, GREM1, GSR, H4C8, IER5L, ITGB8, LPXN, LRP8, MFAP4, MGAT1, MRAP2, MT4, MYH10, PDLIM1, PTGES, PTMS, RAB31, RBPMS, S100A3, SH3TC2, SLC6A12, ST6GALNAC2, TENT5B, TLCD4, TNFRSF12A, TPPP3, VPS13A, ZNF474

Column: 42003_2024_6055_MOESM1_ESM.pdf-33-IGFBP5; 42003_2024_6055_MOESM6_ESM.pdf-7-IGFBP5
Genes (48): ABHD4, ACTR1A, ADH1B, ADNP2, ALDH3A2, CAMTA2, CAPG, CD80, CHST10, CHUK, CYFIP2, DNAJC12, DUSP10, DYNLRB2, FLNC, GPR137B, H2AC8, HOPX, IFIT3, IFNAR1, IFNAR2, IL17RD, LDOC1, LPL, MAN1A1, MRPL34, MT1M, MVP, MYD88, NIPSNAP3B, NOVA1, NR4A3, NT5DC3, PCK2, PDGFRB, PPP1R15A, RAB11FIP1, RAPGEF5, SCAND3, SLC25A33, SPATA7, SPTSSB, SSPN, TIAM1, TTC13, TTLL4, WHR1, ZNF367

Column: 42003_2024_6055_MOESM1_ESM.pdf-34-PNPLA4; 42003_2024_6055_MOESM6_ESM.pdf-8-PNPLA4
Genes (47): ADRB2, AKR1B1, ALCAM, ARSI, CDH11, CFB, COL4A1, CXCL8, EBP, GBP1, GCLM, GDAP1, GGH, ITGBL1, KCNN4, KRT19, LIMA1, LPAR4, LXN, MFSD6, MSMO1, ODAD3, PEG10, POGLUT1, PPP1R3B, PRKD1, PTHLH, RARB, RIN2, S100A2, SALL3, SDC4, SERTAD1, SETD6, SNORC, SOCS2, SOX4, ST6GALNAC4, ST8SIA1, TBXT, TCP11L2, TEX9, TLR2, TMEM158, TMPRSS4, WIF1, ZMYND12

Column: 42003_2024_6055_MOESM1_ESM.pdf-35-MAP3K5; 42003_2024_6055_MOESM6_ESM.pdf-9-MAP3K5
Genes (50): AKNAD1, BIRC3, CALR, CHAC2, CPVL, CTSO, CYP4X1, DUSP5, ERICH1, FAM110C, GADD45G, GLDN, HLF, HMGCR, ITGA5, JARID2, LAYN, LY96, MGLL, MICB, MMP2, MRC2, MXRA8, NANOS1, NTN4, PCSK1, PDGFA, PLEKHG4, PRMT6, PSRC1, PTGR2, RAB38, RAP1A, RERG, RFTN1, SCO2, SESN3, SFT2D2, SLC26A6, SPARCL1, TGFB2, THBS1, TRIM22, TSLP, TTC32, VEGFC, WARS1, WBP1L, ZNF329, ZNF33B

Column: 42003_2024_6055_MOESM1_ESM.pdf-36-COL4A2; 42003_2024_6055_MOESM6_ESM.pdf-10-COL4A2
Genes (48): ADAMTS6, ANPEP, APCDD1L, BANK1, BEND6, BMP6, C5orf34, CA12, CA9, CBLB, CD151, CHADL, CHRDL2, CHURC1, COL10A1, CPM, CYTL1, DHCR7, FDPS, FICD, GATA3, GULP1, HMGCS1, HYOU1, INHBA, JUN, KCNK6, KICS2, LTBP1, MANF, NDNF, NEFM, NUDT7, PON3, PPL, PRC1, RP2, SEMA3C, SLC30A1, SLC47A1, SLC7A2, SMIM31, SOD2, SQLE, STEAP1, TCIRG1, TXNIP, ZNF165

Column: 42003_2024_6055_MOESM1_ESM.pdf-37-ULBP2; 42003_2024_6055_MOESM6_ESM.pdf-11-ULBP2
Genes (48): ACAT2, ADAMTS5, ADGRD1, ADGRG1, AKR1C1, CCN1, CFD, CHI3L1, CIDEA, COL1A1, COL2A1, COXFA4L3, DEPP1, DPT, DSC2, ECM1, F13A1, FOS, FXYD6, FZD10, GADD45B, HSF2BP, HTRA1, IFITM2, LIPG, LNX1, LRP12, MOXD1, NAP1L5, NEFH, NPR3, P4HA3, PCDHB16, PCOLCE, PLD6, PNMA8A, PRAG1, PTGER2, RBPMS2, RCAN1, RDH10, RGS16, SDF2L1, SERPING1, SLC26A9, SPHK1, TCEA3, VCAM1

Column: 42003_2024_6055_MOESM1_ESM.pdf-38-DNAJB6; 42003_2024_6055_MOESM6_ESM.pdf-12-DNAJB6
Genes (49): ABCA1, ABCB4, ADGRL4, AKAP12, ATP8B1, BEX5, BLM, CCN5, CD14, CEP15, CILP, COL12A1, CST3, DUSP4, F5, FRZB, GALNT3, GCA, GPR158, GPX3, H1-0, HTR2A, IFIT1, IFIT2, KCNK5, MAMDC2, MCOLN3, MEOX2, OGN, OLFML2A, ORM1, PDGFRA, PGD, PMAIP1, PRSS23, RSPO3, S100A4, S100A8, SERPINF1, SFN, SLCO4A1, SPINK1, SRGN, TF, TGFBI, TMEM140, TNFAIP3, TREM1, TWIST1

Column: 42003_2024_6055_MOESM1_ESM.pdf-39-ECHDC3; 42003_2024_6055_MOESM6_ESM.pdf-13-ECHDC3
Genes (35): ACVR1C, AGR2, ASPN, CAPN8, CCL20, COCH, COL15A1, CSRP2, CYP1A1, DDX3Y, EFEMP1, EIF1AY, ENO2, EPYC, FABP4, GPNMB, HBB, HBD, KDM5D, LAMB3, MAFB, MAOA, MMP13, MXRA5, NPTX2, NUP62CL, POSTN, PRG4, PTX3, RPS4Y1, SGCG, SPOCK1, TAC1, THBD, USP9Y

Column: 42003_2024_6055_MOESM1_ESM.pdf-40-ZFPM2; 42003_2024_6055_MOESM7_ESM.pdf-0-ZFPM2
Genes (12): SOX4, SPTSSB, SULF1, TAF13, TFPI, TNFAIP6, TWIST1, VAMP8, WIF1, ZEB2, ZFP36L1, ZFPM2

Column: 42003_2024_6055_MOESM1_ESM.pdf-41-SOX4; 42003_2024_6055_MOESM7_ESM.pdf-1-SOX4
Genes (13): PMAIP1, POSTN, PXDN, RAP1A, RAPGEF5, RERG, RIN2, S100A2, SLC16A6, SLC40A1, SLITRK4, SMIM3, SOX4

Column: 42003_2024_6055_MOESM1_ESM.pdf-42-PMAIP1; 42003_2024_6055_MOESM7_ESM.pdf-2-PMAIP1
Genes (16): IGFBP3, IRX3, IRX5, KCNN4, LDLR, LMO2, LYVE1, MAP3K5, MAP3K8, MMP2, NANOS1, NEFM, NPTX2, NUDT11, PALLD, PMAIP1

Column: 42003_2024_6055_MOESM1_ESM.pdf-49-HAS2; 42003_2024_6055_MOESM7_ESM.pdf-9-HAS2
Genes (14): DDX3Y, DKK1, DLX3, DMXL2, DUSP5, EBF1, ENPP2, FAT4, FOXF2, FOXQ1, GATA6, GBP1, GREM1, HAS2

Column: 42003_2024_6055_MOESM1_ESM.pdf-50-DDX3Y; 42003_2024_6055_MOESM7_ESM.pdf-10-DDX3Y
Genes (12): CCND1, CDH11, CHI3L1, CHST10, CLEC3A, CNIH3, COL10A1, COL1A1, COL4A1, COL6A2, CRISPLD2, DDX3Y

Column: 42003_2024_6055_MOESM1_ESM.pdf-51-CCND1; 42003_2024_6055_MOESM7_ESM.pdf-11-CCND1
Genes (7): ADAMTS5, AHR, ALCAM, ASPH, ASPN, CCND1, FAM241A
